Paper: PMC7554338
Gene lists read by software from the paper's tables and supplementary files (Rummagene). Names were converted to human gene symbols, whatever the organism studied; row order is not kept.

Column: fvets-07-559279.nxml--Gene_name
Caption: without moderate to severe mastitis during the post-voluntary waiting period (B-Y p ≤ 0.05; **Table 5**)  Log fold-changes for peripheral leukocyte gene expression in cows with mastitis (n=12) vs. healthy cows (n = 8)BCAR1C5AR1CATHL6CD14CXCL2CXCL6IFNGIL17DIL1βIL8LCN2PGLYRP1SELLSTAT5ATLR2TLR4TNF
Genes (15): LCN2, IL17D, C5AR1, TNF, BCAR1, STAT5A, SELL, TLR4, CD14, IFNG, CXCL6, CXCL2, CXCL8, TLR2, PGLYRP1
